Paper: PMC11931822 (part 1 of 2)
Source: Rummagene, which extracts columns of genes from supplementary tables. Genes are given as human symbols even where the study used another organism, and not in the table's order.

Column: 12974_2025_3403_MOESM2_ESM.xlsx-All-FDR_0_05-Gene_ID
Genes (1549): A4GALT ABCA1 ABCC5 ABCC6 ABCC9 ABCE1 ABCF3 ABHD17B ABHD17C ABR ABTB2 ABTB3 ACKR3 ACOT9 ACTBL2 ACTC1 ACTG1 ACTN1 ACTR3 ADAM17 ADAMTS1 ADAMTS15 ADAMTS5 ADAMTS8 ADAMTS9 ADARB1 ADCY7 ADGRA3 ADGRL2 ADM ADORA2B AFAP1 AFAP1L1 AGAP1 AGFG1 AGO2 AGPAT4 AGTPBP1 AGTR1 AHI1 AHNAK AJUBA AKAP12 AKAP7 AKIP1 ALDH5A1 ALG10B ALS2 ALX4 AMDHD2 AMIGO1 AMMECR1 AMOTL1 ANGPT1 ANK1 ANKRD33B ANKRD34A ANKRD35 ANKRD44 ANTXR2 ANXA10 ANXA11 AP3D1 AP4M1 APOL2 APOL6 AQP3 ARAP2 ARHGAP18 ARHGAP22 ARHGAP24 ARHGAP28 ARHGAP31 ARHGAP44 ARHGEF1 ARHGEF10 ARHGEF10L ARHGEF17 ARHGEF2 ARHGEF26 ARHGEF28 ARHGEF5 ARID1B ARID5B ARIH1 ARL10 ARL4C ARMC9 ARNT2 ARPC4 ARSJ ARTN ASAP1 ASB7 ASF1A ASL ASS1 ATF4 ATF7IP ATG7 ATG9A ATP10D ATP11A ATP1B1 ATP1B3 ATP2A2 ATP6V1B2 ATP6V1C2 ATP8B1 ATP8B2 ATRN ATXN1 AUH AVPI1 AXL AZIN1 B4GALNT4 B4GALT1 BACH2 BAG1 BAG3 BAG4 BAIAP2L1 BASP1 BAZ2B BBX BCAN BCAR1 BCAR3 BCAS4 BCL2 BCL2L1 BCL2L11 BCL3 BCL6 BDP1 BEGAIN BEX1 BHLHE41 BICC1 BID BLOC1S6 BMAL2 BMERB1 BMP2 BMP2K BMP4 BMP6 BMP8A BMP8B BOD1L1 BPNT2 BRAF BRD8 BRD9 BRI3 BRINP1 BRWD1 BRWD3 BTBD3 BTG1 BTN2A2 BTN3A2 BTN3A3 C11orf68 C11orf86 C11orf96 C19orf12 C1QTNF2 C1orf198 C22orf23 C2orf66 C5AR1 C5AR2 C6orf132 C9orf40 CABP4 CACNB4 CACNG4 CADM1 CALHM2 CALM1 CAMK2D CAND2 CAP1 CAP2 CAPN2 CARD10 CARMIL1 CARMIL2 CARS1 CASKIN1 CASP4 CASP9 CASTOR2 CASZ1 CAT CAV1 CAV2 CAVIN1 CBFB CBLB CC2D1A CCBE1 CCDC107 CCDC77 CCDC85B CCDC92 CCDC93 CCDC9B CCL2 CCM2 CCNA1 CCND1 CCND3 CCNG2 CD101 CD109 CD200 CD24 CD276 CD44 CD55 CD58 CD59 CD70 CDC42EP1 CDC42EP3 CDC42SE1 CDH10 CDH11 CDH7 CDK15 CDK17 CDK6 CDKL5 CDKN1A CDKN2B CDO1 CDV3 CEBPD CELF1 CELF2 CENPC CEP152 CEP250 CEP44 CEP97 CERK CERT1 CES3 CHAC1 CHD6 CHGB CHMP1B CHN1 CHRDL2 CHRNA9 CHST15 CHST3 CIART CIITA CLASP1 CLCN3 CLDN1 CLDND1 CLIC1 CLIC3 CLMP CLN8 CMIP CMTM3 CNDP2 CNIH3 CNN2 CNN3 CNNM2 CNST COBLL1 COQ8A CORO1C CORO2A CORO2B COXFA4L3 CPEB4 CPM CREB3 CREB3L1 CREB3L2 CREB5 CREM CRISPLD1 CRISPLD2 CRTC3 CRYBG1 CRYBG3 CSF1 CSGALNACT1 CSK CSRNP3 CTBP2 CTDP1 CTDSPL CTH CTNNB1 CTNNBIP1 CTSK CTSL CTTN CUEDC1 CXCL12 CXCL16 CYP2U1 CYRIA CYRIB CYS1 CYTH3 DAB2 DAB2IP DACT1 DAGLA DAP DAPK1 DAW1 DBN1 DBNDD2 DCLK2 DCP1A DDAH1 DDAH2 DDX39A DDX3X DDX47 DEGS1 DENND2B DENND5B DGKD DGKH DIAPH1 DIO2 DIRAS3 DISP1 DIXDC1 DKK1 DKK2 DLC1 DLG5 DMBT1 DMD DNAJB1 DNAJB6 DNAJC16 DNER DNMBP DNMT1 DNMT3B DOCK4 DOCK5 DOK7 DOP1B DRAP1 DRD1 DTNBP1 DTX2 DUSP1 DUSP14 DUSP16 DUSP3 DUSP5 DUSP7 DYRK2 EAPP EBF1 ECEL1 EDNRA EEA1 EEF2K EEF2KMT EEIG2 EFCAB7 EFNB1 EGFR EGLN1 EGLN3 EHBP1L1 EHD1 EHD4 EIF2B2 EIF5A2 EIF6 ELFN2 ELOVL3 ELOVL6 ELP2 EMP1 EMSY ENAH ENC1 ENGASE ENOSF1 ENTPD1 EOMES EPAS1 EPB41 EPB41L4B EPG5 EPHA2 EPHA5 EPS8L2 ERCC2 ERCC5 ERF ERGIC1 ERN1 ERO1B ESYT2 ETV4 ETV5 EVA1A EVA1C EXT1 EYA4 EZR F2R F2RL1 F2RL2 F3 FADS3 FAM107A FAM107B FAM117B FAM124A FAM135A FAM13A FAM13B FAM13C FAM167A FAM171A1 FAM227A FANCE FAT4 FAXDC2 FBLIM1 FBN2 FBXL20 FBXO21 FBXO25 FBXO32 FGF5 FGFR2 FGFRL1 FHIP1A FHL2 FHL3 FHOD1 FHOD3 FIBIN FIGN FILIP1 FJX1 FLCN FLI1 FLNB FLOT1 FLRT2 FLVCR2 FMN1 FMN2 FMNL1 FMNL3 FN3K FNDC3A FNDC3B FOSL1 FOXO1 FOXO3 FOXO4 FOXO6 FOXP4 FRMD4A FRMD5 FSCN1 FSTL3 FTSJ1 FXYD5 FYCO1 FYN FZD2 FZD3 FZD6 FZD7 GABARAPL1 GABRQ GALE GALNT15 GALNT2 GALNT3 GAP43 GAREM1 GARRE1 GAS1 GAS2L3 GAS7 GBP1 GBP3 GDF5 GEM GET4 GFPT2 GFRA2 GIPC1 GIT1 GJA1 GJD3 GLA GLCCI1 GLG1 GLIS1 GLIS2 GLP2R GLRB GLS GMDS GNA12 GNA14 GNAL GNG11 GNG4 GNPDA1 GOLGA8H GPD2 GPM6B GPR135 GPR161 GPR183 GPRC5B GRAMD1B GRAMD2B GREB1L GRK6 GSE1 GTF2H1 GTF2IRD1 GTPBP1 HABP4 HAS2 HBEGF HBP1 HDAC4 HDAC7 HDAC9 HEATR5A HEBP1 HECW2 HERC4 HES4 HEY2 HEYL HGSNAT HHIPL2 HIF1A HIVEP1 HK1 HK2 HLX HMCN2 HMGA2 HOMER3 HOPX HPCAL1 HPD HR HRH1 HS6ST2 HSPA13 HSPA2 HTR1D HYCC1 ICAM1 ID3 ID4 IER3 IFNGR2 IFRD1 IGF1R IGF2BP2 IGFBP4 IGFN1 IGSF3 IKBKE IL11 IL15 IL17RD IL1B IL1R1 IL1RAP IL1RN IL4R IL7R ILDR2 ILK IMPA2 INF2 ING4 INHBB INPP4B INPP5F INSR INSYN2A INSYN2B INTS10 INTU IPMK IPO5 IQCJ-SCHIP1 IQCN IQGAP2 IQGAP3 IQSEC1 IQSEC2 IRAK2 IRGQ IRS2 ISCA1 ISG20 ISY1-RAB43 ITGB8 ITPR1 ITPRID2 JADE3 JAK1 JARID2 JCAD JMY JPH2 JPT2 JUNB JUND KALRN KANK2 KAT6B KAZN KBTBD11 KCNB1 KCNG1 KCNG2 KCNH1 KCNJ12 KCNJ8 KCNK1 KCNK3 KCNN4 KCNS3 KCTD10 KCTD20 KDM4A KDM5A KDM7A KIAA1217 KIAA1671 KIF1C KIFC3 KIRREL1 KLF11 KLF12 KLF13 KLF17 KLF5 KLF9 KLHDC7B KLHL2 KLHL24 KLHL36 KLHL42 KMT5A KPNA4 KPNB1 KRT17 KRT18 KRT80 KRT81 KRT86 KSR1 KYNU LACTB LANCL2 LARP1 LASP1 LAYN LBR LDLRAP1 LEMD3 LFNG LGALSL LGR4 LIF LIFR LIMCH1 LIMD1 LIMK1 LIMS1 LIMS2 LIPG LMBRD1 LMLN LMNA LMO1 LMO4 LMO7 LOC102724428 LOC124900467 LONRF2 LONRF3 LPCAT1 LPIN1 LPIN2 LRCH1 LRP2 LRRC15 LRRC42 LRRC75A LRRC8A LRRFIP1 LRRK2 LRRN1 LRRTM2 LRRTM3 LRSAM1 LSAMP LSM14B LTBP1 LXN LYPD1 LYPD3 LYPD6B LYPLA2 LYST LZIC LZTS1 MACF1 MACIR MADD MAF MAFA MAFB MALT1 MAML2 MAML3 MAMLD1 MAP1A MAP1B MAP1S MAP2K3 MAP2K6 MAP3K1 MAP3K14 MAP3K2 MAP3K21 MAP3K8 MAP3K9 MAP7 MAP7D1 MAP7D3 MAPK8IP1 MAPKAPK2 MARCHF3 MARCHF6 MARCHF8 MARCKS MARS1 MAST4 MAT2B MATCAP1 MBNL1 MBP MCAM MCC MCFD2 MCMBP MCTP2 MDN1 MEAK7 MECOM MED13 MED15 MEDAG MEF2A MEGF9 MET METRNL MEX3A MFSD12 MGAT4A MGAT5B MIA3 MICAL3 MICALL1 MIMS2 MINPP1 MLF1 MLLT11 MLLT3 MLXIP MME MMP16 MOB1B MOB3B MOCOS MPRIP MRGPRF MRPL14 MRTFB MSANTD3 MSI2 MSRB3 MTCL2 MTHFD1L MTMR10 MTMR14 MTSS2 MTUS2 MVK MXI1 MYADM MYBL1 MYL12A MYO10 MYO16 MYO1B MYO1C MYO1E MYO5C MYOF N4BP2L1 NAB2 NAMPT NANOS1 NARF NAV1 NAV2 NAV3 NBPF14 NBPF15 NCOA4 NDRG1 NDST1 NDUFC2-KCTD14 NECTIN3 NEDD4L NEK6 NEXN NF1 NF2 NFATC1 NFATC2 NFATC4 NFE2 NFIB NFIL3 NFKB1 NGF NHERF1 NHS NHSL1 NHSL3 NIBAN2 NINJ1 NLGN1 NMT2 NNMT NOC3L NOTCH2 NPAT NPTX1 NR1D1 NR2F2 NR4A2 NR4A3 NRG1 NRG2 NRK NRP2 NSD2 NT5DC3 NTRK1 NTRK2 NUAK1 NUDCD1 NUMA1 NXN NYNRIN OCLN OGFRL1 OSBPL10 OTUD1 OTUD7B OXTR P4HA3 PABIR2 PABIR3 PABPC4 PACSIN2 PAG1 PAK3 PALM2AKAP2 PALMD PANX2 PARD6G PARVA PATL1 PAWR PAX6 PBX1 PBX3 PC PCBP4 PCDH17 PCDH7 PCDH9 PCGF3 PCMTD1 PCSK1 PCYT2 PDCD1LG2 PDE10A PDE1C PDE3A PDE4A PDE4B PDE4D PDE7A PDE7B PDE8A PDE8B PDGFB PDGFC PDK3 PDLIM1 PDLIM2 PDLIM5 PDLIM7 PDP2 PDPN PDPR PDXK PDZRN3 PEA15 PEAK1 PEG10 PELI1 PER3 PGAP1 PGM2L1 PGPEP1 PHC2 PHF19 PHF21A PHIP PHKA1 PHLPP2 PHYHIP PI4K2A PICALM PID1 PIK3C2B PIK3IP1 PIKFYVE PIMREG PITPNC1 PITPNM1 PITX1 PITX2 PKDCC PKP2 PKP4 PLA2G15 PLAU PLAUR PLCB3 PLCD3 PLCD4 PLCH1 PLCL1 PLD1 PLEC PLEKHA1 PLEKHA2 PLEKHA3 PLEKHA5 PLEKHG2 PLEKHG4 PLEKHM3 PLEKHO1 PLEKHS1 PLIN2 PLK2 PLPP2 PLPPR4 PLXNA2 PLXNA4 PM20D2 PMEPA1 PML PNKD PNMA1 PNPLA5 PNRC1 PODXL POGK POLR1G POLR3E PON2 POU2F2 PPARGC1A PPARGC1B PPFIBP1 PPL PPM1D PPM1K PPM1L PPP1R10 PPP1R13L PPP1R14B PPP1R15A PPP1R18 PPP4R1 PPTC7 PRAG1 PRDM10 PRDM4 PRDM8 PRICKLE1 PRIM2 PRKAR1A PRKCE PRLR PRMT2 PRMT2IP PRR16 PRR7 PRRX2 PRXL2C PSD3 PSD4 PTEN PTGES PTGFRN PTK2B PTP4A1 PTPN12 PTPN14 PTPN21 PTPN22 PTPN9 PTPRB PTPRE PTPRH PTPRK PTPRN PTPRU PXDC1 PXK PXN PXYLP1 QPCTL R3HCC1 RAB11FIP1 RAB11FIP5 RAB15 RAB27A RAB29 RAB31 RAB32 RAB35 RAB3B RAB3IP RAB42 RAB7B RAC2 RAI14 RALB RALGAPA1 RALGPS2 RAP1GAP2 RAP2A RAP2B RAP2C RAPGEF1 RAPH1 RARA RASA1 RASA3 RASAL2 RASD1 RASL10B RASSF3 RASSF7 RASSF8 RBFOX2 RBM47 RBPJ RDH10 RELL1 REPS2 RFLNB RFTN2 RGCC RGMB RGS2 RGS3 RGS4 RGS9 RHBDF1 RHOB RHOBTB1 RHOJ RHOU RHOV RIC8A RIN3 RIPOR2 RMND5A RNF103 RNF103-CHMP3 RNF112 RNF115 RNF122 RNF144A RNF144B RNF145 RNF19B ROCK2 ROR1 ROR2 RPAP2 RPL13A RPRD2 RPS6KA5 RRAGC RRAS2 RSBN1 RSPO3 RTL10 RTN4 RTN4RL1 RYBP S1PR3 SACK1G SACS SAMD10 SAMD11 SAMD4A SARAF SAT1 SATB1 SATB2 SCARA3 SCARA5 SCARF2 SCG2 SCRN1 SDC4 SDE2 SDHA SECISBP2L SECTM1 SEL1L3 SEMA3A SEMA4B SEMA4D SEMA6A SEMA6C SEMA7A SEPTIN6 SERINC1 SERINC5 SERPINB8 SERPINE1 SERTAD4 SESN3 SESTD1 SETBP1 SETD7 SFRP1 SGK1 SGMS2 SH2B3 SH2D2A SH2D4A SH3BP1 SH3BP4 SH3BP5 SH3GL1 SH3KBP1 SH3PXD2B SH3RF2 SH3TC2 SHB SHISAL1 SHROOM3 SHTN1 SIDT2 SIK1 SIK2 SIK3 SIPA1L1 SIPA1L2 SKI SLC12A4 SLC16A10 SLC16A14 SLC19A3 SLC1A3 SLC1A5 SLC20A1 SLC20A2 SLC22A15 SLC22A3 SLC22A4 SLC23A2 SLC25A13 SLC26A6 SLC35D1 SLC35F5 SLC36A1 SLC37A1 SLC38A1 SLC38A3 SLC39A10 SLC39A13 SLC39A6 SLC43A3 SLC49A4 SLC66A2 SLC6A6 SLC7A1 SLC7A2 SLC7A5 SLC7A8 SLC8A1 SLITRK5 SMAD1 SMAD2 SMAD3 SMAP2 SMARCB1 SMG5 SMG9 SMIM14 SMIM29 SMOC1 SMOX SMURF2 SNAI1 SNAP25 SNTB1 SNX18 SNX8 SOCS3 SORBS2 SORL1 SORT1 SOS1 SOX11 SOX4 SPAG4 SPATA2L SPHKAP SPRED1 SPRED2 SPRED3 SPTAN1 SPTBN1 SPTSSA SRGAP1 SRGAP2 SRRT SSBP2 SSBP3 SSH1 ST14 ST3GAL1 ST3GAL2 ST3GAL5 ST7 ST8SIA1 STAC STAMBPL1 STARD4 STC1 STC2 STIM1 STIM2 STING1 STK10 STK17A STK40 STOML1 STON1 STON2 STOX1 STOX2 STRIP2 STUM STX1A STX1B STX3 STX4 STX6 STXBP3 SUFU SUGT1 SULF2 SV2C SWAP70 SYAP1 SYCP2L SYDE1 SYNE1 SYNE3 SYNJ2 SYNM SYNPO SYPL1 TACC1 TACC3 TAF4B TANC2 TANGO6 TAX1BP1 TBC1D10A TBC1D12 TBC1D2 TBC1D2B TBCC TBL1X TCF19 TCF4 TCP11L2 TDRD6 TEAD3 TEAD4 TEC TENT5A TERT TES TESK2 TET3 TFB1M TFE3 TFEB TFPI2 TGFB1I1 TGFB2 TGFBI TGFBR2 TGFBRAP1 THBS1 THEMIS2 THSD1 TIA1 TIAM2 TIMP3 TIPARP TJP1 TK2 TLE3 TLN1 TLN2 TLR4 TM2D2 TM4SF1 TMEFF2 TMEM169 TMEM170B TMEM183A TMEM185B TMEM50B TMEM59 TMEM64 TMEM87B TMEM9 TMF1 TMT1A TNFAIP8 TNFRSF12A TNFRSF18 TNFRSF19 TNFRSF1B TNFRSF21 TNFRSF8 TNFSF10 TNIK TNIP1 TNKS2 TNRC6B TNS2 TNS3 TOB1 TOM1L2 TOR4A TOX2 TP53BP1 TP53INP2 TPBG TPCN2 TPM1 TPMT TPPP TPST2 TRAF4 TRAK1 TRAM2 TRAPPC3 TRIB3 TRIM16 TRIM21 TRIM4 TRIM47 TRIM56 TRIM68 TRIM8 TRIO TRIOBP TRIP13 TRIP6 TRPC1 TRPS1 TSHZ1 TSHZ3 TSPAN14 TSPAN2 TSPAN5 TSPYL2 TTC39C TTC9 TTF2 TUB TUBA1A TUBA4A TUBB2A TUBB2B TUBB4B TUBB6 TULP4 TUT4 TWIST2 TXNRD1 TYMP UACA UAP1 UAP1L1 UBASH3B UBE2B UBE2D2 UBE2E1 UBE2H UBN2 UBR4 UBTD1 UBTD2 UBXN7 UCK2 ULK1 UNG UNKL UPP1 USP32 USP37 USP4 USP53 UST UTP18 UTY VAC14 VASH2 VASP VCAM1 VCL VDR VEGFC VIM VSIR VSTM4 VXN WARS1 WASHC2A WASL WDR1 WDR25 WDR91 WHRN WIPF1 WIPI2 WNK4 WNT1 WNT5B WNT7B WRN WSB2 WWC1 WWTR1 XPO6 XRCC1 XRN1 YAP1 YARS1 YBX3 YIPF6 YPEL1 YPEL2 YPEL4 YWHAH ZBTB38 ZBTB44 ZBTB46 ZBTB7C ZC3H12D ZC3H3 ZCCHC14 ZDBF2 ZDHHC11 ZDHHC11B ZDHHC14 ZDHHC23 ZEB2 ZFAND2B ZFAND3 ZFYVE19 ZHX2 ZHX3 ZKSCAN1 ZKSCAN3 ZMYM2 ZNF185 ZNF319 ZNF326 ZNF331 ZNF462 ZNF469 ZNF503 ZNF618 ZNF641 ZNF706 ZNF736 ZNF853 ZNFX1 ZSWIM4 ZYX

Column: 12974_2025_3403_MOESM2_ESM.xlsx-All-FDR_0_05-Transcript_ID; 12974_2025_3403_MOESM2_ESM.xlsx-All-FDR_0_05-Gene_name
Genes (1539): A4GALT ABCA1 ABCC5 ABCC6 ABCC9 ABCE1 ABCF3 ABHD17B ABHD17C ABR ABTB2 ABTB3 ACKR3 ACOT9 ACTBL2 ACTC1 ACTG1 ACTN1 ACTR3 ADAM17 ADAMTS1 ADAMTS15 ADAMTS5 ADAMTS8 ADAMTS9 ADARB1 ADCY7 ADGRA3 ADGRL2 ADM ADORA2B AFAP1 AFAP1L1 AGAP1 AGFG1 AGO2 AGPAT4 AGTPBP1 AGTR1 AHI1 AHNAK AJUBA AKAP12 AKAP7 AKIP1 ALDH5A1 ALG10B ALS2 ALX4 AMDHD2 AMIGO1 AMMECR1 AMOTL1 ANGPT1 ANK1 ANKRD33B ANKRD34A ANKRD35 ANKRD44 ANTXR2 ANXA10 ANXA11 AP3D1 AP4M1 APOL2 APOL6 AQP3 ARAP2 ARHGAP18 ARHGAP22 ARHGAP24 ARHGAP28 ARHGAP31 ARHGAP44 ARHGEF1 ARHGEF10 ARHGEF10L ARHGEF17 ARHGEF2 ARHGEF26 ARHGEF28 ARHGEF5 ARID1B ARID5B ARIH1 ARL10 ARL4C ARMC9 ARNT2 ARPC4 ARSJ ARTN ASAP1 ASB7 ASF1A ASL ASS1 ATF4 ATF7IP ATG7 ATG9A ATP10D ATP11A ATP1B1 ATP1B3 ATP2A2 ATP6V1B2 ATP6V1C2 ATP8B1 ATP8B2 ATRN ATXN1 AUH AVPI1 AXL AZIN1 B4GALNT4 B4GALT1 BACH2 BAG1 BAG3 BAG4 BAIAP2L1 BASP1 BAZ2B BBX BCAN BCAR1 BCAR3 BCAS4 BCL2 BCL2L1 BCL2L11 BCL3 BCL6 BDP1 BEGAIN BEX1 BHLHE41 BICC1 BID BLOC1S6 BMAL2 BMERB1 BMP2 BMP2K BMP4 BMP6 BMP8A BMP8B BOD1L1 BRAF BRD8 BRD9 BRI3 BRINP1 BRWD1 BRWD3 BTBD3 BTG1 BTN2A2 BTN3A2 BTN3A3 C11orf68 C11orf86 C11orf96 C19orf12 C1QTNF2 C1orf198 C22orf23 C2orf66 C5AR1 C5AR2 C6orf132 C9orf40 CABP4 CACNB4 CACNG4 CADM1 CALHM2 CALM1 CAMK2D CAND2 CAP1 CAP2 CAPN2 CARD10 CARMIL1 CARMIL2 CARS1 CASKIN1 CASP4 CASP9 CASTOR2 CASZ1 CAT CAV1 CAV2 CAVIN1 CBFB CBLB CC2D1A CCBE1 CCDC107 CCDC77 CCDC85B CCDC92 CCDC93 CCDC9B CCL2 CCM2 CCNA1 CCND1 CCND3 CCNG2 CD101 CD109 CD200 CD24 CD276 CD44 CD55 CD58 CD59 CD70 CDC42EP1 CDC42EP3 CDC42SE1 CDH10 CDH11 CDH7 CDK15 CDK17 CDK6 CDKL5 CDKN1A CDKN2B CDO1 CDV3 CEBPD CELF1 CELF2 CENPC CEP152 CEP250 CEP44 CEP97 CERK CERT1 CES3 CHAC1 CHD6 CHGB CHMP1B CHN1 CHRDL2 CHRNA9 CHST15 CHST3 CIART CIITA CLASP1 CLCN3 CLDN1 CLDND1 CLIC1 CLIC3 CLMP CLN8 CMIP CMTM3 CNDP2 CNIH3 CNN2 CNN3 CNNM2 CNST COBLL1 COQ8A CORO1C CORO2A CORO2B COXFA4L3 CPEB4 CPM CREB3 CREB3L1 CREB3L2 CREB5 CREM CRISPLD1 CRISPLD2 CRTC3 CRYBG1 CRYBG3 CSF1 CSGALNACT1 CSK CSRNP3 CTBP2 CTDP1 CTDSPL CTH CTNNB1 CTNNBIP1 CTSK CTSL CTTN CUEDC1 CXCL12 CXCL16 CYP2U1 CYS1 CYTH3 DAB2 DAB2IP DACT1 DAGLA DAP DAPK1 DAW1 DBN1 DBNDD2 DCLK2 DCP1A DDAH1 DDAH2 DDX39A DDX3X DDX47 DEGS1 DENND2B DENND5B DGKD DGKH DIAPH1 DIO2 DIRAS3 DISP1 DIXDC1 DKK1 DKK2 DLC1 DLG5 DMBT1 DMD DNAJB1 DNAJB6 DNAJC16 DNER DNMBP DNMT1 DNMT3B DOCK4 DOCK5 DOK7 DOP1B DRAP1 DRD1 DTNBP1 DTX2 DUSP1 DUSP14 DUSP16 DUSP3 DUSP5 DUSP7 DYRK2 EAPP EBF1 ECEL1 EDNRA EEA1 EEF2K EEF2KMT EEIG2 EFCAB7 EFNB1 EGFR EGLN1 EGLN3 EHBP1L1 EHD1 EHD4 EIF2B2 EIF5A2 EIF6 ELFN2 ELOVL3 ELOVL6 ELP2 EMP1 EMSY ENAH ENC1 ENGASE ENOSF1 ENTPD1 EOMES EPAS1 EPB41 EPB41L4B EPG5 EPHA2 EPHA5 EPS8L2 ERCC2 ERCC5 ERF ERGIC1 ERN1 ERO1B ESYT2 ETV4 ETV5 EVA1A EVA1C EXT1 EYA4 EZR F2R F2RL1 F2RL2 F3 FADS3 FAM107A FAM107B FAM117B FAM124A FAM135A FAM13A FAM13B FAM13C FAM167A FAM171A1 FAM227A FANCE FAT4 FAXDC2 FBLIM1 FBN2 FBXL20 FBXO21 FBXO25 FBXO32 FGF5 FGFR2 FGFRL1 FHIP1A FHL2 FHL3 FHOD1 FHOD3 FIBIN FIGN FILIP1 FJX1 FLCN FLI1 FLNB FLOT1 FLRT2 FLVCR2 FMN1 FMN2 FMNL1 FMNL3 FN3K FNDC3A FNDC3B FOSL1 FOXO1 FOXO3 FOXO4 FOXO6 FOXP4 FRMD4A FRMD5 FSCN1 FSTL3 FTSJ1 FXYD5 FYCO1 FYN FZD2 FZD3 FZD6 FZD7 GABARAPL1 GABRQ GALE GALNT15 GALNT2 GALNT3 GAP43 GAREM1 GAS1 GAS2L3 GAS7 GBP1 GBP3 GDF5 GEM GET4 GFPT2 GFRA2 GIPC1 GIT1 GJA1 GJD3 GLA GLCCI1 GLG1 GLIS1 GLIS2 GLP2R GLRB GLS GMDS GNA12 GNA14 GNAL GNG11 GNG4 GNPDA1 GOLGA8H GPD2 GPM6B GPR135 GPR161 GPR183 GPRC5B GRAMD1B GRAMD2B GREB1L GRK6 GSE1 GTF2H1 GTF2IRD1 GTPBP1 HABP4 HAS2 HBEGF HBP1 HDAC4 HDAC7 HDAC9 HEATR5A HEBP1 HECW2 HERC4 HES4 HEY2 HEYL HGSNAT HHIPL2 HIF1A HIVEP1 HK1 HK2 HLX HMCN2 HMGA2 HOMER3 HOPX HPCAL1 HPD HR HRH1 HS6ST2 HSPA13 HSPA2 HTR1D HYCC1 ICAM1 ID3 ID4 IER3 IFNGR2 IFRD1 IGF1R IGF2BP2 IGFBP4 IGFN1 IGSF3 IKBKE IL11 IL15 IL17RD IL1B IL1R1 IL1RAP IL1RN IL4R IL7R ILDR2 ILK IMPA2 INF2 ING4 INHBB INPP4B INPP5F INSR INSYN2A INSYN2B INTS10 INTU IPMK IPO5 IQCJ-SCHIP1 IQCN IQGAP2 IQGAP3 IQSEC1 IQSEC2 IRAK2 IRGQ IRS2 ISCA1 ISG20 ISY1-RAB43 ITGB8 ITPR1 ITPRID2 JADE3 JAK1 JARID2 JCAD JMY JPH2 JPT2 JUNB JUND KALRN KANK2 KAT6B KAZN KBTBD11 KCNB1 KCNG1 KCNG2 KCNH1 KCNJ12 KCNJ8 KCNK1 KCNK3 KCNN4 KCNS3 KCTD10 KCTD20 KDM4A KDM5A KDM7A KIAA1217 KIAA1671 KIF1C KIFC3 KIRREL1 KLF11 KLF12 KLF13 KLF17 KLF5 KLF9 KLHDC7B KLHL2 KLHL24 KLHL36 KLHL42 KMT5A KPNA4 KPNB1 KRT17 KRT18 KRT80 KRT81 KRT86 KSR1 KYNU LACTB LANCL2 LARP1 LASP1 LAYN LBR LDLRAP1 LEMD3 LFNG LGALSL LGR4 LIF LIFR LIMCH1 LIMD1 LIMK1 LIMS1 LIMS2 LIPG LMBRD1 LMLN LMNA LMO1 LMO4 LMO7 LONRF2 LONRF3 LPCAT1 LPIN1 LPIN2 LRCH1 LRP2 LRRC15 LRRC42 LRRC75A LRRC8A LRRFIP1 LRRK2 LRRN1 LRRTM2 LRRTM3 LRSAM1 LSAMP LSM14B LTBP1 LXN LYPD1 LYPD3 LYPD6B LYPLA2 LYST LZIC LZTS1 MACF1 MACIR MADD MAF MAFA MAFB MALT1 MAML2 MAML3 MAMLD1 MAP1A MAP1B MAP1S MAP2K3 MAP2K6 MAP3K1 MAP3K14 MAP3K2 MAP3K21 MAP3K8 MAP3K9 MAP7 MAP7D1 MAP7D3 MAPK8IP1 MAPKAPK2 MARCHF3 MARCHF6 MARCHF8 MARCKS MARS1 MAST4 MAT2B MATCAP1 MBNL1 MBP MCAM MCC MCFD2 MCMBP MCTP2 MDN1 MEAK7 MECOM MED13 MED15 MEDAG MEF2A MEGF9 MET METRNL MEX3A MFSD12 MGAT4A MGAT5B MIA3 MICAL3 MICALL1 MIMS2 MINPP1 MLF1 MLLT11 MLLT3 MLXIP MME MMP16 MOB1B MOB3B MOCOS MPRIP MRGPRF MRPL14 MRTFB MSANTD3 MSI2 MSRB3 MTCL2 MTHFD1L MTMR10 MTMR14 MTSS2 MTUS2 MVK MXI1 MYADM MYBL1 MYL12A MYO10 MYO16 MYO1B MYO1C MYO1E MYO5C MYOF N4BP2L1 NAB2 NAMPT NANOS1 NARF NAV1 NAV2 NAV3 NBPF14 NBPF15 NCOA4 NDRG1 NDST1 NDUFC2-KCTD14 NECTIN3 NEDD4L NEK6 NEXN NF1 NF2 NFATC1 NFATC2 NFATC4 NFE2 NFIB NFIL3 NFKB1 NGF NHERF1 NHS NHSL1 NHSL3 NIBAN2 NINJ1 NLGN1 NMT2 NNMT NOC3L NOTCH2 NPAT NPTX1 NR1D1 NR2F2 NR4A2 NR4A3 NRG1 NRG2 NRK NRP2 NSD2 NT5DC3 NTRK1 NTRK2 NUAK1 NUDCD1 NUMA1 NXN NYNRIN OCLN OGFRL1 OSBPL10 OTUD1 OTUD7B OXTR P4HA3 PABPC4 PACSIN2 PAG1 PAK3 PALM2AKAP2 PALMD PANX2 PARD6G PARVA PATL1 PAWR PAX6 PBX1 PBX3 PC PCBP4 PCDH17 PCDH7 PCDH9 PCGF3 PCMTD1 PCSK1 PCYT2 PDCD1LG2 PDE1C PDE3A PDE4A PDE4B PDE4D PDE7A PDE7B PDE8A PDE8B PDGFB PDGFC PDK3 PDLIM1 PDLIM2 PDLIM5 PDLIM7 PDP2 PDPN PDPR PDXK PDZRN3 PEA15 PEAK1 PEG10 PELI1 PER3 PGAP1 PGM2L1 PGPEP1 PHC2 PHF19 PHF21A PHIP PHKA1 PHLPP2 PHYHIP PI4K2A PICALM PID1 PIK3C2B PIK3IP1 PIKFYVE PIMREG PITPNC1 PITPNM1 PITX1 PITX2 PKDCC PKP2 PKP4 PLA2G15 PLAU PLAUR PLCB3 PLCD3 PLCD4 PLCH1 PLCL1 PLD1 PLEC PLEKHA1 PLEKHA2 PLEKHA3 PLEKHA5 PLEKHG2 PLEKHG4 PLEKHM3 PLEKHO1 PLEKHS1 PLIN2 PLK2 PLPP2 PLPPR4 PLXNA2 PLXNA4 PM20D2 PMEPA1 PML PNKD PNMA1 PNPLA5 PNRC1 PODXL POGK POLR3E PON2 POU2F2 PPARGC1A PPARGC1B PPFIBP1 PPL PPM1D PPM1K PPM1L PPP1R10 PPP1R13L PPP1R14B PPP1R15A PPP1R18 PPP4R1 PPTC7 PRAG1 PRDM10 PRDM4 PRDM8 PRICKLE1 PRIM2 PRKAR1A PRKCE PRLR PRMT2 PRMT2IP PRR16 PRR7 PRRX2 PRXL2C PSD3 PSD4 PTEN PTGES PTGFRN PTK2B PTP4A1 PTPN12 PTPN14 PTPN21 PTPN22 PTPN9 PTPRB PTPRE PTPRH PTPRK PTPRN PTPRU PXDC1 PXK PXN PXYLP1 QPCTL R3HCC1 RAB11FIP1 RAB11FIP5 RAB15 RAB27A RAB29 RAB31 RAB32 RAB35 RAB3B RAB3IP RAB42 RAB7B RAC2 RAI14 RALB RALGAPA1 RALGPS2 RAP1GAP2 RAP2A RAP2B RAP2C RAPGEF1 RAPH1 RARA RASA1 RASA3 RASAL2 RASD1 RASL10B RASSF3 RASSF7 RASSF8 RBFOX2 RBM47 RBPJ RDH10 RELL1 REPS2 RFLNB RFTN2 RGCC RGMB RGS2 RGS3 RGS4 RGS9 RHBDF1 RHOB RHOBTB1 RHOJ RHOU RHOV RIC8A RIN3 RIPOR2 RMND5A RNF103 RNF103-CHMP3 RNF112 RNF115 RNF122 RNF144A RNF144B RNF145 RNF19B ROCK2 ROR1 ROR2 RPAP2 RPL13A RPRD2 RPS6KA5 RRAGC RRAS2 RSBN1 RSPO3 RTL10 RTN4 RTN4RL1 RYBP S1PR3 SACK1G SACS SAMD10 SAMD11 SAMD4A SARAF SAT1 SATB1 SATB2 SCARA3 SCARA5 SCARF2 SCG2 SCRN1 SDC4 SDE2 SDHA SECISBP2L SECTM1 SEL1L3 SEMA3A SEMA4B SEMA4D SEMA6A SEMA6C SEMA7A SEPTIN6 SERINC1 SERINC5 SERPINB8 SERPINE1 SERTAD4 SESN3 SESTD1 SETBP1 SETD7 SFRP1 SGK1 SGMS2 SH2B3 SH2D2A SH2D4A SH3BP1 SH3BP4 SH3BP5 SH3GL1 SH3KBP1 SH3PXD2B SH3RF2 SH3TC2 SHB SHISAL1 SHROOM3 SHTN1 SIDT2 SIK1 SIK2 SIK3 SIPA1L1 SIPA1L2 SKI SLC12A4 SLC16A10 SLC16A14 SLC19A3 SLC1A3 SLC1A5 SLC20A1 SLC20A2 SLC22A15 SLC22A3 SLC22A4 SLC23A2 SLC25A13 SLC26A6 SLC35D1 SLC35F5 SLC36A1 SLC37A1 SLC38A1 SLC38A3 SLC39A10 SLC39A13 SLC39A6 SLC43A3 SLC49A4 SLC66A2 SLC6A6 SLC7A1 SLC7A2 SLC7A5 SLC7A8 SLC8A1 SLITRK5 SMAD1 SMAD2 SMAD3 SMAP2 SMARCB1 SMG5 SMG9 SMIM14 SMIM29 SMOC1 SMOX SMURF2 SNAI1 SNAP25 SNTB1 SNX18 SNX8 SOCS3 SORBS2 SORL1 SORT1 SOS1 SOX11 SOX4 SPAG4 SPATA2L SPHKAP SPRED1 SPRED2 SPRED3 SPTAN1 SPTBN1 SPTSSA SRGAP1 SRGAP2 SRRT SSBP2 SSBP3 SSH1 ST14 ST3GAL1 ST3GAL2 ST3GAL5 ST7 ST8SIA1 STAC STAMBPL1 STARD4 STC1 STC2 STIM1 STIM2 STING1 STK10 STK17A STK40 STOML1 STON1 STON2 STOX1 STOX2 STRIP2 STUM STX1A STX1B STX3 STX4 STX6 STXBP3 SUFU SUGT1 SULF2 SV2C SWAP70 SYAP1 SYCP2L SYDE1 SYNE1 SYNE3 SYNJ2 SYNM SYNPO SYPL1 TACC1 TACC3 TAF4B TANC2 TANGO6 TAX1BP1 TBC1D10A TBC1D12 TBC1D2 TBC1D2B TBCC TBL1X TCF19 TCF4 TCP11L2 TDRD6 TEAD3 TEAD4 TEC TENT5A TERT TES TESK2 TET3 TFB1M TFE3 TFEB TFPI2 TGFB1I1 TGFB2 TGFBI TGFBR2 TGFBRAP1 THBS1 THEMIS2 THSD1 TIA1 TIAM2 TIMP3 TIPARP TJP1 TK2 TLE3 TLN1 TLN2 TLR4 TM2D2 TM4SF1 TMEFF2 TMEM169 TMEM170B TMEM183A TMEM185B TMEM50B TMEM59 TMEM64 TMEM87B TMEM9 TMF1 TMT1A TNFAIP8 TNFRSF12A TNFRSF18 TNFRSF19 TNFRSF1B TNFRSF21 TNFRSF8 TNFSF10 TNIK TNIP1 TNKS2 TNRC6B TNS2 TNS3 TOB1 TOM1L2 TOR4A TOX2 TP53BP1 TP53INP2 TPBG TPCN2 TPM1 TPMT TPPP TPST2 TRAF4 TRAK1 TRAM2 TRAPPC3 TRIB3 TRIM16 TRIM21 TRIM4 TRIM47 TRIM56 TRIM68 TRIM8 TRIO TRIOBP TRIP13 TRIP6 TRPC1 TRPS1 TSHZ1 TSHZ3 TSPAN14 TSPAN2 TSPAN5 TSPYL2 TTC39C TTC9 TTF2 TUB TUBA1A TUBA4A TUBB2A TUBB2B TUBB4B TUBB6 TULP4 TUT4 TWIST2 TXNRD1 TYMP UACA UAP1 UAP1L1 UBASH3B UBE2B UBE2D2 UBE2E1 UBE2H UBN2 UBR4 UBTD1 UBTD2 UBXN7 UCK2 ULK1 UNG UNKL UPP1 USP32 USP37 USP4 USP53 UST UTP18 UTY VAC14 VASH2 VASP VCAM1 VCL VDR VEGFC VIM VSIR VSTM4 VXN WARS1 WASHC2A WASL WDR1 WDR25 WDR91 WHRN WIPF1 WIPI2 WNK4 WNT1 WNT5B WNT7B WRN WSB2 WWC1 WWTR1 XPO6 XRCC1 XRN1 YAP1 YARS1 YBX3 YIPF6 YPEL1 YPEL2 YPEL4 YWHAH ZBTB38 ZBTB44 ZBTB46 ZBTB7C ZC3H12D ZC3H3 ZCCHC14 ZDBF2 ZDHHC11 ZDHHC11B ZDHHC14 ZDHHC23 ZEB2 ZFAND2B ZFAND3 ZFYVE19 ZHX2 ZHX3 ZKSCAN1 ZKSCAN3 ZMYM2 ZNF185 ZNF319 ZNF326 ZNF331 ZNF462 ZNF469 ZNF503 ZNF618 ZNF641 ZNF706 ZNF736 ZNF853 ZNFX1 ZSWIM4 ZYX
